Paper: PMC12627872 (part 1 of 2)
Source: Rummagene, which extracts columns of genes from supplementary tables. Genes are given as human symbols even where the study used another organism, and not in the table's order.

Column: Table3.xlsx-Table_S2-2-Table_S1_2_Lists_of_mitophagy-related_genes
Genes (65): BNIP3L ATG9B TBC1D17 KRAS FOXO3 MFN1 CSNK2B ULK1 RHOT1 RRAS FUNDC1 RELA NRAS SRC BNIP3 CALCOCO2 MITF BECN1 ATF4 FIS1 USP8 CITED2 SQSTM1 BCL2L13 CSNK2A2 RAB7A MRAS MAPK8 BCL2L1 CSNK2A3 USP30 ATG5 MAPK10 TFE3 MFN2 EIF2AK3 PINK1 TOMM7 PGAM5 GABARAPL2 SP1 RAB7B AMBRA1 TP53 HIF1A MAPK9 USP15 TBK1 TAX1BP1 HRAS JUN CSNK2A1 E2F1 PRKN NBR1 TFEB RRAS2 ATG9A RHOT2 GABARAP GABARAPL1 OPTN UBB TBC1D15 BECN2

Column: Table9.xlsx-Table_S8_Candidate_Gene-x; Table10.xlsx-Table_S9-1gene_symboltoentrezid-SYMBOL
Genes (13): KRAS USP15 RRAS TBC1D15 NRAS HIF1A BECN1 USP8 TBC1D17 MFN1 EIF2AK3 TAX1BP1 TBK1

Column: Table15.xlsx-Table_S14-Gene
Genes (5): HIF1A MFN1 TAX1BP1 BECN1 RRAS

Column: Table4.xlsx-Table_S3-3_up-Unnamed_0
Genes (625): MAL TSLIG3C SLC9B1 FGF14 PEX11B ROBO2 FBXO15 HEYL NLGN4Y ECRG4 MUC5B CARHSP1 THBD SCGB3A1 TIMP3 S100A3 SPN TMEM176A MFNG SMAD7 CLDN5 TMEM179B ATP6V1F ARHGAP6 SEC14L4 MYRF IL34 MORN5 NDUFA2 BST2 ADGRA2 SCUBE1 PLAC8 TBX2 ZDHHC1 TMEM255A RBP2 GRIK4 CDC34 FIBIN DDR1 GAA ARRDC2 ALDH3B1 DLEC1 TIMM17B CLEC14A SLC51B KCNK3 RIIAD1 TNS1 CCDC17 MAPK3 SPOCK2 PLA2G5 SLC39A13 CORO2B FZD1 GSTM4 CPNE2 TMEM212 KLK11 NMUR1 CACNA2D2 RGS9 CTNND2 TMEM219 TMEM229B NDUFA3 ZBTB4 MRPL43 COX7A1 TACR3 PCBP4 ARRDC1 KCNK17 FGFBP2 SEC14L3 RTKN2 CNNM3 SLC46A2 VAMP5 ITGAL SEMA6A TMEM125 GZMK LST1 OLFM2 RHBDF1 HLA-DMB EPAS1 CAPS APH1A IFI6 SELPLG TCF21 TMEM231 GDPD3 PLPPR2 CST7 ADAMTS8 IRF9 MMRN2 KCNMB4 ST6GALNAC5 LDB1 CFAP126 ANO1 ST6GALNAC6 NXF3 NHERF2 SCN4B SMAD6 BTNL9 LAMC3 BCL6B DLL4 FGFR4 GPM6A FAM167B SCGB3A2 TRAPPC6A LRRC32 H2AC8 APLN OR5P3 CTF1 ARHGAP45 VPS72 CFAP276 RAB35 TSPAN8 TMEM178A IL11RA LIMS2 SLCO2A1 PPP2R5B PDLIM2 RBMS2 ARF5 SSH3 TLE5 JAM2 HLA-DOA LRRTM4 CORO1A DKK2 MEGF6 FAM89B HIF3A TNNC1 HOXA5 PCDHB9 MINDY1 FSTL3 SUSD2 TMEM205 EDN1 PABIR3 ABHD16A GPR15 NKX2-1 GATA3 TMEM119 GNLY ODAD1 ADARB1 RSPO2 PRF1 MGAT3 HLA-DOB STARD10 ACVRL1 PLAC9 SHISA3 VSIG2 CSRP1 TBX4 GNA11 SOSTDC1 REX1BD SERTM1 RORC FSTL4 HYAL1 ARRB1 RGS9BP WDR38 GPER1 HSD17B13 EFCC1 HOXA4 FOXF2 CFAP157 SDC1 SDC3 HYAL2 SNX22 G6PC3 FXYD3 ICAM2 ATOH8 DAPK2 SYDE1 RBCK1 FAXDC2 UBALD1 SEMA5A RHBDD2 RNF182 NKD1 ABHD14A CST5 B3GAT3 H2AC20 SCGB1A1 HPGD TBX3 RXRG OLFML2A DHX58 AAMP TPCN1 MIF4GD MYOZ1 TSPAN7 CASP12 CACNG4 MAN1C1 CD3E FUT1 DUSP8 SH2D3C STARD8 CLIC3 PGAP2 GPA33 NUDT14 YPEL1 SLC75A1 ERBB2 PPP1R14A C19orf33 LDLRAD1 HAGH LY6E CD82 MRPL34 VGLL1 IFI27 GNA14 MAPK4 HLX PSENEN CTSW PDGFB PRDX5 CD8B NDRG2 ST6GALNAC2 PKIG MDGA1 CRTAC1 PIGQ ADIRF FUOM CCM2L RBM4B TPPP S1PR4 WFDC1 VPS28 METTL26 SNX33 PTGIR CABCOCO1 LPAR3 IL2RB FMO3 EFNB1 CLEC3B CYP2F1 MKNK2 NR2F2 COX5B HEY2 RARRES2 TEX261 HIGD2A PRR5L ADCY9 GPR146 CLIC5 YPEL3 AAAS KDM5D NXN FABP6 IRF2BPL TMEM204 CYSTM1 ADAMTSL2 EFR3B RAB37 GRK5 S1PR1 ACE RRAS NDRG4 SPATS1 MAPRE3 EFEMP2 RAB5B CD52 FAM167A TMEM109 CRIP2 SOX17 PIK3IP1 LRATD1 XCL1 DEPP1 CTDSP1 MMP28 SLC15A3 ZDHHC14 GZMB SLC6A4 FXYD1 CNPPD1 TDRD10 PRKD2 PRSS8 STARD3 GJA4 FN3K PPP1R13L SCARB1 AJAP1 GPIHBP1 CAMK2N1 CD22 RNF26 KLK10 TSPAN4 OR5P2 LTBP4 ROBO4 IGSF8 CHTF8 CD1E SGCG IRF2BP2 GAS6 CD27 APBB3 NOTCH4 NTNG1 GGTLC1 NRG3 MUC15 CIMAP1B LRRN4 PCED1B PGGHG PEMT SULT2B1 GPM6B GATA2 SLC5A9 DPP6 MLLT6 TPRA1 CRTC2 RAMP3 CD247 SLITRK2 EXOSC4 H2AC6 CX3CL1 PKNOX2 CLN3 HOXA6 PDZK1IP1 CFAP61 C1orf198 GPSM3 SH2B1 PXMP4 FOXJ1 CA4 PPM1K SLC13A2 LRP4 IL5RA DCAKD PAXX ZNF362 SECTM1 MRI1 PPP1R11 MFGE8 TMEM140 BATF2 FYB2 TSPAN18 LRRC4B VKORC1 FOXF1 ATP6V0B ADRB1 PKN1 CPAMD8 GRAMD2A HOXA7 SLC35A4 RXFP1 SLC60A1 VWA3A PECAM1 HLA-DQA1 CMTM8 SLC35E2B FAM107A HLA-DQB1 CST6 DNPH1 SLC38A5 CBX7 SLC6A16 ETV5 ITGA3 C6orf136 PPIL6 DMTN PORCN SGCA GNG11 TMEM8B UNC13D FZD4 PRELP B4GAT1 DNASE1L3 MS4A15 CELSR1 KANK2 LRRC46 SH2D1B PALD1 S100A4 FAM162B CD8A TSPAN9 CFAP107 MICA HIGD1B TNR AGRN AGRP LGR5 SSTR1 SOX13 TMEM108 TAP1 MIDEAS DOCK6 TNFRSF14 RAMP2 HTR3C RASIP1 PCDH15 KL AGER URM1 RGL2 C1QTNF2 TMEM175 ZMYND10 TMEM120A TIE1 ROGDI DCTN3 CYGB MVB12B TMCO6 VSIR ROPN1L PSMB9 EHD3 GRIA1 DNAL4 LTBP2 CCL5 WNT7A RGCC ABHD17A VAMP2 CD3D ST8SIA6 CIMIP1 H1-10 TBXA2R MS4A8 LRP10 HNF1B TSPAN1 FCN3 ADCY4 PIERCE1 PATZ1 TAPBPL FCER1A ZFP36L2 TMEM141 SEMA3G ADRA1A CD37 NKG7 LBH NRN1 ADRA1B GDI1 HES1 TSPO JCAD RGN GNG7 SYNPO MATN3 WFS1 IL32 TBX5 PRSS12 BTBD2 IRX2 SIPA1L3 CERS4 RNF167 WBP2 SLC44A2 NYNRIN SYNGR1 SULT1C4 AOC3 HLA-DMA TMEM53 COX4I2 TADA3 ERG28 TUBG2 PHF1 SLC22A17 TMEM130 CTSF CCN5 STPG1 VANGL2 AK8 EGFL7 GSTM5 ELN SHANK3 NOS1 DAG1 C10orf67 SLIT2 ITLN2 HPCAL1 TMEM100 EMD EPN2 GZMA DACH1 PEAR1 SPINT2 CASKIN2 KLF15 MRPL11 COX8A HEY1 IRS1 PLLP SEMA3B SLCO1A2 FSCN1 TBC1D17 VIPR1 ARAP3 PIN1 GALNT13 DRC5 UBA7 WNT3A DIPK1B ESAM MFAP4 SLC16A12 SLC5A1 CIB1 ENTREP1 CDKN2A RAB1B KANK3 ARHGEF37 FOLR1 CDH5 TRIL MYO15B FRS3 ADCK2 PTPRCAP CASZ1 DCXR PPOX ING4 SHC2 SCD5 TMEM80 SSBP3 C11orf71 MAP4K2 FCRL6 PTMS TLE2

Column: Table4.xlsx-Table_S3-4_down-Unnamed_0
Genes (2008): USP32 GMNN TASOR2 PTPRK SP100 CERT1 REV3L GOLGA5 ARID4A DENND4A FBXO32 MET PSMC1 CD84 ENOX2 CDCA7L GOLGA4 DYNC2H1 NFKBIZ PHF6 GFPT1 HNRNPA2B1 GINS2 CEP350 PRMT9 UFM1 PABPC1 CHD2 ATP11B TEX10 ATP8B4 SYNPO2 CATSPERB HNRNPH1 GASK1B QTRT2 POLA1 UCHL3 EIF5B ADAM10 PEX3 LRP12 ARHGAP15 RSPRY1 GOLGB1 OGFOD1 SKA3 METTL14 FANCI CPAP ZNF468 TSLIG3A GSKIP NUFIP2 RAP1GDS1 SMARCE1 PIK3CB DHX8 ZNF521 EPB41L3 DHX36 VPS45 KCNQ3 SMC3 FBXO28 MYO5C PLD1 ERGIC2 CENPF DDX42 MAP3K2 TOP2B GNL3 EPHA3 SKIC3 ZNF594 WAPL PIGW SLC30A1 PCF11 NUP160 WDR76 KIZ ZNF670 DTL XPO4 ATP11C CEP295 TOMM70 GCC2 NRIP1 EIF5 KAT6A PCLAF FAP HNRNPH3 CHAC2 ACTR8 BECN1 CPD DDX1 TTC27 KIF15 SELE PLA2G7 ZNF678 NAA25 BAG2 RIF1 KIF20A ZNF708 MASTL VRK2 ATAD5 TXLNG IMMT CEP57 DDX21 MRFAP1L1 CCDC186 CPA4 COL1A1 ZNF721 MIER3 MND1 NAA35 ZNF254 CEP135 CFLAR WBP4 PPIP5K2 UBR2 ARMC8 COG6 ARID2 PBK AOX1 KDM5A LACC1 COL3A1 SCFD1 SUZ12 TAF2 SLC22A3 HAVCR2 PRP4K DHX29 DCLRE1A DDX60L ERC1 ZNF28 AAGAB EPB41 RASGRP3 CYTIP WDHD1 SHOC2 PARPBP FUT8 NUP133 FERRY3 MTHFD2 DNA2 ARHGAP18 GCNT2 CEP128 DEK ZNF260 NBN CUL3 SMARCAD1 NCBP1 NCBP2 ZNF682 CDK5RAP2 VPS26A SNX2 ROCK1 SHPRH ATAD2B FGL2 EMC3 SLC36A4 PTPN13 CEP78 ZC3H15 NCAPG2 FAM204A TNIP3 ALPK1 CAPRIN2 WDFY3 ZNF195 ACTG2 APC UBXN8 ZNF92 GPN1 FARSB MRPL47 ZNF844 ANKMY2 F5 FKBP14 CEP83 NRK SWAP70 MBD4 PHF3 ME1 LRBA AASS SNX6 PPAT MED6 MAPK6 RBM28 GPATCH2 CNOT2 SPTLC3 ANKRD50 ROCK2 MMP16 CTNNA1 ZNF761 RIPK2 CLDN1 PUS7 ABCB7 CCNT2 SRP68 CEP112 PHF20L1 PRKDC MSH2 BRWD3 PDS5B ANGPTL1 ELMOD2 STEAP1B ZFP1 PLA2G2A MAPRE1 KBTBD2 PCM1 MANEA CHORDC1 KPNA1 MPP1 GBE1 MCCC1 ACACA EMB ACAP2 USP37 DSP AHI1 CCDC59 PNRC2 DDR2 PIK3CA YWHAZ HEATR5A SF3A3 MMP1 USP7 HARS1 ZNF518B WASHC5 ATP2B1 CENPN BUB1 MRPL1 BLOC1S6 CPNE3 NASP ETF1 ACE2 CKAP2L GFM2 TLR1 FMNL2 NCR3LG1 NUSAP1 RPL7L1 CDKN3 RMP64 WDR43 ZNF347 CCNG1 RFC1 IQGAP1 NBEAL1 MAK16 CEP120 AGPS PAK1IP1 SAA2 TBK1 RTF1 PDE1A SUCLG2 ZNF791 HSPA13 ZNF350 TP53BP2 ITPR2 RBAK RAN HELB ZNF26 SLK SERPINE2 NPM1 PSIP1 DCLK1 SMC1A SREK1IP1 USP25 CTSL RACGAP1 CENPU LGALS8 VPS54 CA1 RBM41 WDR48 CHCHD3 PPP1R12A TRIP12 EHBP1 AP4E1 MIPOL1 REL IARS1 CDON CDH3 PRUNE2 SCAF11 PALS1 FGF7 CSNK1G3 TRIO PALB2 RASA1 ARHGEF38 POLD3 NOSTRIN CD180 NCOA4 MTFR2 HSPD1 CDCA2 GOLIM4 GORAB ZNF75A CEP70 PLCH1 MAP1B FAM135A PBRM1 ZNF622 PLEKHA5 AZIN1 LARS1 MYO6 ZNF280C USP34 GMPS EFL1 ACTR3 SBNO1 RANBP2 FIGNL1 ENTPD5 JRKL MON2 ZNF654 ALAS2 TPP2 OXR1 CREBRF ADK KRAS HOOK3 EIF3J ZBTB43 HIPK3 EIF1AX CHD6 PSAT1 N4BP2 ST8SIA4 STRBP ATP8A1 EMC2 STRN POSTN PLAA DNAJC10 RDX PARP1 TNFSF13B SEL1L EXOC4 CALD1 ZNF326 SMC5 SCAPER CRYBG3 RBM27 ADAM17 PPP4R3B MDH1 BLTP3B GPD2 TTN CNTRL LUC7L3 PCNP CWC27 EGFL6 GTPBP4 FKTN OGN SAMHD1 FEM1C RWDD2A ZMYM2 TAOK3 INVS IRAK3 PPP1R9A HSDL2 WASHC4 ZNF33A THUMPD1 ZNF528 RESF1 PGM2 PLCB1 RIC1 SUCNR1 ABCE1 RAB8B MFAP3 ITSN2 GRK3 ZNF146 RSL24D1 IDH1 NCAPG GIGYF2 HSP90AA1 TRAPPC8 OXCT1 RPF2 NAV3 THAP12 GTF2F2 GPBP1 UQCRC2 KIF3A IPO7 DNAJC2 DLG2 GCLC BICC1 LCP1 PSME4 KRR1 CTSK OPA1 PRC1 FNIP1 SYTL2 EEIG2 PHKA1 IFIT5 SCML1 DNM1L RFC4 OFD1 LRRC40 C6orf62 ITSN1 BCHE FILIP1L IL33 PRPF38B ZNF165 PRPF39 NSMCE2 ABCD3 MNS1 ANK3 IFI16 ZNF860 RECQL DDX20 CSTF3 CUL2 AVEN SERBP1 IFIT1B ZNF322 DNAJC3 RAB3GAP1 PREPL ADGRF1 TMEM263 WDR36 CASP3 BMAL2 FAM91A1 CCDC102B CCDC18 NKTR CTSE ZFX LCORL PELI1 CUL5 CHN1 LDAH USP1 IPO8 ETAA1 SCN9A GDI2 ASNS LRP2 TET2 ZNF354A USP47 MORC3 IDI1 PUS10 VEPH1 BLM ZNF215 SACM1L RNF19A EPS15 TOPORS MTIF2 TIPARP SESN3 FRMD6 STEAP1 ACP3 HNRNPR PSMC2 HAS2 AZI2 CBX1 DNAJC13 BZW1 GAS2L3 CCT8 AFG2A LIMA1 STIP1 TYW3 NAA15 RLIG1 ZNF117 NCK1 TRNT1 NUP88 RICTOR GTF2H1 DBT BZW2 HTATSF1 ITCH FMO1 MAP3K7 PCDH18 LCOR ARIH1 IL1R1 SLC16A7 ZBTB41 GAPVD1 RNGTT MTDH PDGFRA TP53BP1 R3HCC1L WDR35 EIF3A ADAMTS9 ARAP2 SMCHD1 ERP44 FRK HGF POLR3C HMGCS1 PTCD3 SLC5A3 CCNE2 ANKRD28 FBN1 PYROXD1 CCDC66 NLRC4 DENND2C NIPBL RIOK1 SCP2 ZNF660 TMOD2 JMJD1C SMU1 CDK1 WDR12 PSMD12 PLS1 PHTF2 COL5A2 ELP1 RABGGTB CYLD RBBP6 CLPX BUB1B ZNF84 MTUS1 ZNF136 FAM111B RAB1A SH3GLB1 ARHGEF12 WDR11 LSG1 SLC39A10 DLG1 TBC1D8B DIS3L SGTB ZDHHC17 TRMT6 SNX4 IDE DOP1A ZNF320 BMPR1A ZNF24 ZNF184 TRIP11 FNDC3B GNPAT ICA1 NUP107 SLC7A11 PRKACB PSMD14 ELF1 ADSS2 HIVEP1 NUP54 XRN1 MKKS NOP58 EIF3M VCAN ZNF567 C1GALT1 STK26 SCN1A CHD4 CAND1 UFL1 C3 RAB11FIP2 NOLC1 COIL ZNF562 CEBPZ ACADSB IFT57 MYOCD SPDYA CLOCK RBM25 NSRP1 BRCA1 NCOR1 NSA2 ZNF300 NUP58 ZNF334 DKK1 LYST ARFGEF1 INPP5F ZNF10 SETD7 FAM111A ACSL4 TAS2R45 RAB18 SAMSN1 RPS6KC1 IPO11 TNFAIP6 MED13 RAPGEF2 SPTY2D1 ZFP62 NOL8 HCFC2 SREK1 LCA5 MTM1 LARP4 PGD ZNF253 EIF2AK4 KDM5B WDR41 FRS2 NIP7 NLRP3 BCCIP KLHL8 SULF1 CAPRIN1 ATP10D ECHDC1 OLA1 FBXO30 LRPPRC TRIM59 LEO1 ZSCAN12 CCDC80 MPDZ CCL20 SRFBP1 CCNB2 MPP7 C5 ZC3H11A E2F6 KPNB1 CASP4 GALNT1 MAOA HTR2A ZNF432 PATJ RPN2 CCDC88A SPICE1 BRCA2 SELENOI ZNF426 NCOA7 CCNT1 BTBD8 ALDH1L2 LMAN1 PAICS KIF11 UTP18 AFF4 TAF1B DPP8 TNFRSF9 ZNF480 EIF2B3 MECOM TNPO1 FGFR1OP2 TTC3 RABEP1 ENTPD1 IREB2 SASS6 TNFSF15 RMP24 ZNF615 CPSF3 STAG1 CEP152 CTR9 PAPPA SLC39A14 PARP9 SGO2 EIF3E TRPM7 HLTF ZBTB35 TGFBR1 ALMS1 ATM SEPTIN11 ITGAV FSTL1 CD2AP TFB2M NDUFS1 TUT7 ZNF140 ANKIB1 COPB2 CAPN7 NMD3 SSR1 ZNF470 SERPINB1 PGM3 CADPS2 ELL2 DLD SDE2 PPIG NARS1 GTF3C3 HMOX1 VPS13B ZW10 ZNF638 UTRN LRP6 ADGRL4 FAM184A ME2 HIBCH ZNF799 CAB39 PDE4DIP GCLM LRRC17 IL13RA2 CTDSPL2 SEC63 MAPDA FMR1 THUMPD3 SLC39A6 PTGFRN GTF2I RSF1 RNF133 ARHGAP29 SERPINB2 TRIM22 NAP1L1 SLMAP GALNT7 SEC23IP GPN3 COPB1 UBE4A ZGRF1 RARS2 NAPG PARP4 VPS13A AREG TLR2 LAMC1 GPNMB PDIA6 ZNF718 SVIL YOD1 CDC5L COBLL1 ATAD2 GCFC2 COA7 MAP3K4 KYNU SOAT1 MSH3 HSPA4L FAM177A1 PPP2R3C MDM2 SCYL2 PHKB HERC1 PRTG ANLN USP9X ECPAS PSMD6 DDX3X CFTR IGF1 MCM8 SYNE1 CDH2 RAD18 MAP7D3 U2SURP HDX SERPINB8 DSC2 SETDB2 SLC25A24 PHTF1 EIF3D TTF2 DNAJC7 WDR3 FH TCP1 DARS1 PBDC1 TOPBP1 FYTTD1 UBXN4 GFM1 MORF4L2 INTS12 CSE1L NR1D2 RASA2 ATP2A2 BAZ1A ADAT2 RABL3 PLCB4 SEMA3C NUF2 ANK2 ERLEC1 CKAP5 NFXL1 PI15 TSR1 ARHGAP21 KPNA2 ELOVL2 VIRMA SMG1 CAMSAP2 KNTC1 PDZD8 UBR5 EHF ZC3H12C UBA5 TBC1D15 ACO1 SON HELLS MIS12 CYCS DNAJA1 POLR1F MEDAG SLC4A1AP ZNF106 RALGPS2 ZNF208 PSD3 PSMD5 UTP14A NEMF PNN TAF4B ICE1 PAM SEC62 TRIM2 SRP72 NFX1 EBF3 SUV39H2 SYF2 FRMD4B PPP2CA MICU2 OSER1 GPR84 EMP1 NET1 TARS1 GRPEL1 FAT1 PRPF18 PANX1 PTER PIKFYVE ZWILCH CDKN2AIP XRCC4 ACSL1 RPS6KA3 EIF4G2 TCEA1 MAP3K20 UTP11 NOL10 ENPEP THBS2 CSDE1 DSC3 DCAF13 DYNC1I2 TAF1D THOC1 DICER1 ZNF473 PNISR ASNSD1 OXSR1 ZNF724 NAMPT ZFP37 RBBP8 DKC1 EIF2AK2 HSD17B4 SNX13 TTF1 GLIPR1 SACS STXBP3 CR1 SLC25A12 RPL17 SOD2 ZRANB1 MAP3K5 ERCC6L2 RRM2 CEP192 ATP13A3 CHD8 METAP2 HELZ ZNF175 UBR7 MCTP1 LZTFL1 ZNF484 RARRES1 ELAPOR2 IL18 DST DDX5 G3BP2 MALT1 CILP ANGPT2 TXNRD1 IQGAP2 ARL13B SGMS2 TRIM38 HBS1L MACC1 BROX TRAK2 PALMD RRS1 OSBPL9 PNPT1 SMC4 RINT1 ACBD5 MYO1B CCDC141 EXOC1 BCLAF1 CCDC47 ZNF701 DHX57 TBC1D23 MPHOSPH10 MYOF PACSIN2 CEP97 MYO5A CHML LRRK2 EBNA1BP2 SEC24D RAI14 IL6ST FNBP1L EVI5 SMC2 TERF1 ASPM BLZF1 MAP4K5 NUP155 RSPO3 UTP25 KLHL2 COL6A3 PHLDB2 ITGB1 DBF4 GNL2 ACBD3 ACSS3 DIS3 CFI AKAP11 ZNF845 RIGI UBE2Q2 TMEM167A LRRCC1 NT5E ZDBF2 BAGE4 CPXM1 HSP90B1 CLTC TANK SCN3A POLR2B HADHA KARS1 TGFBI GOLT1B BRCC3 TIGAR NOL7 PYGL SUPT16H TWF1 CCNYL1 HSPA5 DHX15 TCEAL9 LAMA4 TFAM BTAF1 PROS1 ZNF676 CDC6 MRPL3 NGLY1 CANX PFKFB2 FER KNL1 RARS1 DMD RLF IFNAR1 ANP32E CUL1 GOPC MKI67 SLC38A1 HOOK1 TXNDC9 RMND1 ZFR CYB5R4 LHFPL2 TBL1XR1 RRM2B KIF2A FXR1 SMC6 ADAM9 AKAP9 TNFRSF10B DENND4C TMC5 UTP15 CAST ZNF83 B3GNT5 GART SESTD1 HBP1 GGNBP2 ACADM ARID4B LYSMD3 LRP8 BAZ1B GNAI3 ZNF841 RPAP3 PUM3 PSTPIP2 PUS7L CHD9 XPO1 UPF3B FNDC3A JAK1 KIAA0586 CCP110 PTGS2 RABGEF1 KMT5B NBAS EPRS1 HMGCR ZNF12 SMARCA1 KPNA4 ADGRA3 FCHO2 DMXL2 ESCO1 ZNF385D ZNF443 PIK3C2A PTGES3 MELK POGLUT2 KIF14 VEZT CCT3 CFAP97 CASP8AP2 AHCYL1 KIF20B FBXO45 UBA6 SLC30A9 PAPOLA DNAJC21 TTC17 MYO9A USO1 YME1L1 HACD3 KIF21A HEATR1 FERMT2 RAB27A SPDL1 ZNF808 VLDLR NFE2L2 FANCD2 SYNCRIP STAG2 AP1AR SDR16C5 ANKRD22 TLK1 HIVEP2 NUCB2 CLIP1 BAZ2B EXPH5 TXLNB SNW1 ZNF510 FGD6 CRNKL1 EREG EFCAB13 ECT2 MYNN YES1 ZNF121 AGL ARFGAP3 FUBP1 SPCS3 CLMP PSMA4 SQLE EEA1 PTCD2 FBXO5 BIRC2 NOAZFP UBXN2B CDC27 MMS22L RRP15 BIRC3 CPSF2 COG5 COL15A1 CCNL1 RPL22L1 CDC40 XRCC5 CCNC HNRNPA1 ARHGAP11A SPARCL1 TDP2 CPLANE1 FOXM1 NCF2 SHCBP1 BRIP1 INTS13 MKLN1 NUDT21 USP15 IFIH1 STK38L DCPH1 SKIL LYRM2 PMAIP1 TYMS PLRG1 LMO7 TMEM87A DHX32 RIPK1 SSB PSMC6 AIMP1 SRPK1 FGD4 SEC23A RASEF STEAP2 TAB2 ZEB1 CCT4 BANK1 AGR2 YTHDC1 ANKRD17 CCNA2 NFAT5 TMF1 CNST TTC21B IFRD1 ZNF35 ZNF442 EIF2S1 EIF3H HSPA4 PLA2G4A FAM13B UBLCP1 CMSS1 RCN1 ZNF37A TSHZ2 ABCC9 MRS2 EPHA4 PTPN2 NUDT12 PPT1 RIOK3 SRPRB JMY USP24 WDR19 IGBP1 SLU7 COPS4 ZNF100 KIN MMP8 EXOC5 GEM NAA50 SSR3 PPP2R3A ANKRD36B CCDC93 DDX46 GPX8 RIOK2 SMAD2 QSER1 RP2 XPOT PHAX SOCS4 ATP6V1D USP53 RAD51AP1 KDM7A ZBTB1 CFAP69 YWHAB BMS1 ZNF93 NOP16 ANKRD36 UGGT1 RGS1 NEDD4 CWC22 ZNF616 DPH3 RSRC2 ZNF302 ADAMTS5 SLC10A5 PLK4 LRRC39 CAPZA2 NIN ZNF816 UTP6 HAUS3 FLRT2 CENPE CASK CLCN3 MTHFD1 RPGRIP1L ZNF33B ZNF770 SMIM15 PAMR1 ADAM23 TSPYL2 ETFDH TNKS2 KIF18A CD226 MLLT3 IWS1 CACYBP COPS2 TFEC FAM13A GABPB1 STAM2 IQCB1 VAMP7 TRIM44 CD38 GMFB MPHOSPH9 PKN2 POLR3B RPL7 LTBP1 CCDC171 TSN RASSF9 RB1 CNOT1 ARHGAP11B MAN1A2 DTX3L LOX RAPGEF4 AATF RSRC1 EIF4G3 CORO1C RLIM COL14A1 NOC3L HDAC2 EIF3L CEP162 EIF2AK3 PPFIA1 FREM2 HMGB2 FANCM SPTAN1 TOM1L1 EZH2 PRR14L FASTKD2 CCDC112 ZNF780B MAP9 ZNF451 AIFM1 PHF14 SEMA3A BIRC6 ZNF644 MATR3 ANKRD12 ZNF160 GTF2H3 UBR3 APOOL ICE2 SPAG5 UTP23 PTPRC SDAD1 ANKRD26 DDX52 USP16 CDC42BPA HECTD1 PPP4R2 ZNF43 WDR17 NDC80 UBR1 EPGN DOCK5 ZNHIT6 WDR44 NLGN1 NUFIP1 ZNF410 MTF2 RRM1 ZCRB1 SDCCAG8 ODF2L GALNT3 HSPH1 BCAT1 SLN SHLD2 ATF6 PRRC2C SPRTN KNSTRN AQR VTA1 ZNF441 NUP205 ING3 YARS1 FMN1 ZBTB11 SUCO CCDC25 SGO1 MTRF1L ZRANB2 G2E3 SLC6A14 ZNF440 SPOPL MFN1 PITPNB PLIN2 ANP32B MMRN1 TAOK1 CNR1 G3BP1 SRSF11 ZNF502 VPS41 MRC1 API5 MYCBP2 CC2D2A UTP20 EXOSC9 BOD1L1 UGGT2 TRMT11 FIG4 ARID5B VCAM1 FAM3C SNX10 SENP6 SFXN1 PDE3B RAB27B ASCC3 PPP6R3 EDEM3 BRMS1L MSL3B TOP1 KTN1 MAP4K4 ERI1 RB1CC1 LAP3 PLS3 CALU MAD2L1 SLC41A2 KPNA3 EID3 LIG4 ABL2 TFRC NCKAP1 OSBPL8 UPF2 HP BBX DOCK7 SSX2IP PHIP MED4 RRN3 SUCLA2 WEE1 UCHL5 CIP2A PHEX SLC28A3 TPR CKAP2 ACSL3 DSG2 SLC25A13 NRAS PRPF40A BNIP2 AURKA INTS7 SPATS2 SYAP1 PLOD2 RPGR EPC2 HK2 ESF1 ZNF14 ZNF292 COPA OSBPL11 PWP1 ZNF143 MATN2 WRN DMTF1 OSMR NDUFAF1 ZMYND11 KIF16B NLN MIA3 UGP2 CENPW TAF7 KIF23 IFT80 STK32A VBP1 ADGRV1 ERBIN ATIC DMXL1 B4GALT4 ZNF813 LAMA2 ASPH IFT74 PLEK CLIC2 C11orf58 VRK1 ITGA6 ITGB3 ALDH18A1 COMMD8 L3MBTL3 PGGT1B BLTP1 PRPF4 BCAS2 NAE1 FBXO38 HSPA9 DCTN4 MIOS SECISBP2L SPTLC1 ACAT1 PDS5A AQP9 NOP2 ZNF57 UTP3 CTNNB1 MNDA SHQ1 AHNAK2 NUCLEOLIN PJA2 ORC4 FOCAD ZC3H13 STIL NUDCD1 CHMP2B CCDC14 CYBB RBM39 KIAA1586 ZZZ3 DNTTIP2 ITGA2 SEPTIN7 ADAMTS3 TRIT1 ADAM12 PMPCB EIF4B ARHGAP12 LYAR DIAPH3 CNTLN KDM6A MIS18BP1 POLR3F TRMT5 CCNB1 ODR4 TRPS1 PIBF1 ERO1A SAR1B CEP170 MCM6 MTMR2 SRBD1 ZFAND1 CYRIA RASGEF1B BDP1 ZNF148 RAPGEF6 CXCL8 CYRIB WWP1 GDAP2 LDHB PDGFRL ZNF675 SAMD9L ZDHHC21 RAB3GAP2 AMD1 ZNF507 MSH6 RSL1D1 IRAK4 PDCD10 TDO2 VPS50 RNF20 ABCA1 FBXL3 MEF2C NPAT CACNA2D1 ADD3 LYN CHEK1 CYP1B1 IPO5 ABRAXAS2 ATP5F1A TMEM144 ELOVL7 CFHR1 ACSM3 HMCN1 PNPLA8 PTPN11 LSMEM1 SMARCA5 TTC39B KLHL4 MAP3K13 RCHY1 CNDP2 ZNF518A RBM34 AGPAT5 NCAPH SRP54 PGM2L1 BACH1 DHX9 ALKBH8 SLC5A8 HMMR CCT2 RFC3 UMPS AADAC FAM151B UAP1 CFH KIF4A ERI2 USP8 ECD GPSM2 XRN2 DSE SLC4A7 SENP5 MGA LRRC59 ATR MTMR6 NSD3 GOLM1 SRSF10 ZNF614 TLR4 CP DPYD ODC1 TIMM21 UGDH ATP6V1A IARS2 CEP55 EIF2A MYSM1 TASP1 DEPDC1 TOR1AIP2 POT1 FAR1 ATRX RIOX2 SAMD9 DCAF6 RAD50 DDX18 CENPK SPAG9 HNRNPU OTUD4 POLK HIF1A BRD10 SLC1A3 ESCO2 MIB1 OTUD6B YTHDF3 TAX1BP1 CHUK IL1RAP AP3B1 VSIG1 ZNF267 STT3B RAD21 ZRANB3 PSMD1 ZNF354B SETX EPS8 GTF3C6 ATG4A CTNNAL1 MLH1 LXN MTREX TPX2 ZBTB38 MYO1E NFKB1 F13A1 RGS4 SHTN1 STXBP4 SNRPA1 CHD1 CLINT1 NEXN IMPA1 DIAPH2 ZMYM4 MMUT CCDC43 NRDC TRMT10C GNPTAB PDGFD TAB3 FAM171B SYNE2 MTBP HAUS6 DLGAP5 WTAP ELOVL6 ATP2C1 RANBP6 RNF6 ARMCX1 SERPIND1 TOP2A ZNF429 TGS1 VPS35 BRIX1 SPP1 THOC2 EIF4A2 RO60 GEN1 MSANTD4 NEDD1 ARFGEF2 NSF BRD7 SNX16 LMNB1 PAXBP1 NOL11 SIKE1 EIF2S2 DDX10 IVNS1ABP LTV1 RNMT CCT6A MYH11 MFAP1 SPART USP14 ZNF91 NIBAN1 HAT1 CD163 ZFC3H1 NSMAF PUS3 RAD17 ORM1 MOSPD2 PRKCI LTN1 CTPS1 ATOSA ZNF189 CFB SMPDL3A LARP1B IBTK AGR3 USPL1 TNC SLTM ZNF431 EIF4A3 FHL5 ZNF749 MDN1 DOCK10 ACAT2 DYNC1H1 TTK SLC7A2 VPS13C PIK3C3 PPIL4 DPP4 GBP3 POGLUT1 SF3B1 HSP90AB1 MIMS1 POLR1B ZFYVE16 IFIT3 DOCK11 TIMP1 CEP290 ERV3-1 EDRF1 CWF19L2 PRRX1 CCSER1 PRMT3 AKAP12 FBXO11 NGDN WDR75 LGI2 TMX3 CUL4A NBEA CCT5 SLC16A1 OBI1 BORA FLRT3 ARG1 EFR3A CLEC5A WARS2 CACHD1 RIT1 PARP14 GPATCH11 LRIF1 SRPK2 ATP6V1C1 GAPT

Column: Table8.xlsx-Table_S7-1_blue-Unnamed_0
Genes (1038): CDKN1C EEF1AKMT3 IARS1 GABARAP TMED5 HNRNPH1 TBXA2R ALKBH4 RAB31 TAF1C CSGALNACT2 DENND4A SNAI3 ACBD4 JPH2 NCR3 RPS6KB1 ROGDI RBM34 GTF2F2 ARID1A EXTL3 TIPARP MAPK8 NFE2L2 YWHAB YWHAQ ATXN2 SMAD6 MS4A15 CD163 AGBL5 LAPTM4A HSP90AB1 RLF CYLD DHRS3 CBY1 YPEL1 PWP1 SEC23IP TLR2 METAP2 RNF44 KLHL2 FZD1 MAP3K10 NOL3 FAM193B ROBO3 NKX2-4 CCDC22 CORO1C ADPRHL1 MYOZ1 PRRT1 ECD SYDE1 TSLIG3A FBXO17 LRRN2 APOBEC3F ACBD3 RAB5B SCAMP5 DDX18 ADAMTS7 UFM1 IFT57 TGS1 FOXD1 ZDHHC1 CASP3 SLC35D2 TMEM101 APOBEC3D SRSF3 PNRC2 ZSWIM9 ORAI3 SDE2 INTS12 CRYL1 RORC HEY2 CALU KCNH2 GAREM2 DDX21 LEFTY2 CYRIA ITGAV CD81 TANK CHST10 SOX13 SCML1 CHD1 TCF21 ANGPT2 ZNHIT3 TCERG1 SACS GAL3ST1 MPHOSPH10 MAP3K2 R3HCC1 CLIP4 MPP1 ITGA2 AMDHD2 C19orf67 ARHGEF25 KRAS PTPN2 NR2F1 GNAZ FYTTD1 D2HGDH RRAGC MRPL47 HNRNPK RGL2 STRN3 MALT1 ZC3H4 BAZ1A HYAL1 UNKL HDAC6 PLEKHF1 SLC44A2 SCAP SORBS3 HEY1 RXRB PRDM6 ATP6V1B2 GPIHBP1 ABHD16A FBXO44 ATP13A3 PGM3 TMEM185A FAM135A SEC24D SS18 TASOR2 RNF220 VEZT NUP88 TSNARE1 OBSL1 SLC41A3 TES BMS1 XKR6 RGS11 HYAL2 TCF7 GPSM1 SPTY2D1 NDRG2 CELSR2 NAA15 PITPNB RNF169 VPS26B ADAM9 ZFP69B TMCO6 SHQ1 HSPH1 PAXX GPSM3 LRRC14 HNRNPA1 GSTM4 MINDY1 SUMF2 RRN3 FBXW4 SWAP70 RBM28 CCT8 RNASEH1 C8orf82 SUOX TSHZ1 DTX3L HNRNPDL NHERF2 RERE CHUK HSPA4 ARIH2 NRAS MBD4 SLC7A4 TTLL11 TRMT6 TUT1 USHBP1 ADCK2 SHISA3 CTNNA1 SPHK2 ZNF517 STRAP GATA2 TBKBP1 CLIP1 RSL24D1 ZDHHC8 ARRB1 TSC2 CCS GPR17 RAB2B ZNF362 SERTM1 PTDSS2 CMTM3 IL1RAP USP19 ENHO JAG2 PABPC1 BANK1 CHORDC1 SMIM29 ADSS2 EFEMP2 DGCR6 SMAD7 MACO1 VSIG10L MMADHC FAM162B MAU2 LRRC75B CHD4 RPL4 VAX2 ACAT2 TBC1D17 TBK1 POLL FSTL4 NKRF PABPC3 CTDSP1 MYOF OLA1 EIF4A3 ELOVL5 ARK2N TRIM71 CCNL1 LIX1L AP1AR JRK STARD10 ZNF724 ZNF575 RUSF1 DMTN CYP1A2 PPM1M USP38 ZNF317 ZNF121 NRIP1 VCAN SIRT3 S1PR5 PLEKHH3 PAK4 ZUP1 KBTBD2 HSPD1 LCP1 MAL ZNF670 TSPAN18 PSMC2 DHX15 ACSL4 NDUFAF3 TERT SLC41A2 CTSF FAM107B IFI16 SMIM10L2B GPM6A CCDC47 PBDC1 TOR1AIP2 SMO FUS MAP4K4 PTH1R SLC27A1 DKC1 VKORC1 RGL3 HIF3A FNDC3B KLHL22 PABIR3 KLRG2 CCNC GNL3 BICRA NUS1 FHIP1B SSTR1 ZNF785 RLIM PIGZ HAGH YBX2 NEIL1 PPP4R2 CLIC2 WFS1 KPNA1 DIPK1B PARP16 CEP83 ZNF26 ADCY9 SRSF10 RNF215 SSH3 KCTD20 RPS6KA3 NXPH3 EIF3J MAP4K2 HGSNAT TMEM9 RIOK2 RIOK1 SBK1 PACS1 ARHGEF4 TMEM132A EIF3D TNNC2 AP1G1 TBX2 CABP7 FLT3LG MLYCD IRF2BP2 DLL1 EIF5 PADI3 FAM177A1 MAP3K7 CTIF CYP51A1 NRL HNRNPU IFRD1 MMP21 KPNB1 NOC3L CCT2 GABARAPL2 EPN2 TOP1 NAA25 ECRG4 GBE1 IRS1 NT5M SLC7A11 SLC66A3 DSE ROBO4 MATR3 POLR3C PORCN FOXJ2 PELI1 MAK16 RASL12 LDB1 ARHGEF17 BTBD2 HOXA3 GAMT LRRC3 LARP1B ADNP2 MAPK3 SGTB PARP14 CRAT ZNF683 ZBTB4 PRR12 ARFGAP3 INPP5E PDCD10 COPS3 OTUD3 FAAP20 TRIM35 SLC25A45 MAX NUFIP1 ERO1A EPHB4 SYT7 ZSWIM8 NOTCH4 ZNF267 HOXB4 MACC1 SLK LIMS1 USP14 UNK RLIG1 EXD3 PUM3 CORO2B VAPA RWDD2A PACS2 TMEM8B PLXNB3 BZW1 FCSK MEGF6 CTNNBIP1 FBXO45 ZNF524 SNRPA1 TIE1 IVNS1ABP IK ASPRV1 SHROOM1 OLFML2A CLEC11A CSNK1A1 HOXA5 MYRF DACH1 ADK PCGF2 TBX21 HSPA13 BRMS1L ATN1 B3GALT4 IL17RE ASPH PUS3 DNAJC7 CAMK2N1 ZNF70 PCED1B STAM HEATR1 FLYWCH1 PLPPR2 BBS1 SDC3 PSME4 CUL4A MAN1C1 GPR146 ALKBH6 LDHD IL11RA TSLIG3C TMEM141 UBQLN1 C1orf198 ATP2B1 DPH3 CD99L2 HOXB7 LMAN1 NELFB LAP3 SNW1 LZTS3 LSG1 CNNM2 NICN1 TEKTIP1 USP10 EFNB1 SLC6A7 ZC3HAV1L RMND5B UBA2 SETD1B WWC3 HAAO LYN KIF21A HIRIP3 PANK3 ANKRD28 ZNF207 TMEM219 TMEM169 BCAS2 TIMP2 OGG1 JMJD1C SETD3 GGT7 NPTXR UBA7 CEBPG FBXL18 RIT1 NOL11 SYP TMEM38A MIEF2 RIPPLY3 CCT5 CDK17 PPP2R5B FAM168A HNRNPA2B1 CLPX COXFA4L2 INO80E CIAO3 ZDHHC14 MCTP1 RADIL GPR137 LIMS2 VSIG2 COQ10B CDH5 SCD5 TM2D1 PPOX FAM219B UTP15 PLA2G6 DDX27 SH2D3C UTP11 GFPT1 HDX PTMS EIF2A MARK4 EFR3B ZNF696 BRAT1 TNFRSF25 DCAKD WDR43 NUFIP2 EFCC1 SOCS6 NFKBIL1 PGM2L1 FXYD1 GIGYF1 NAPG TNRC18 FOXF1 DOK1 MAPK4 SLC12A4 SHC2 INSYN1 MSH6 ZAR1 NUDCD1 PEAR1 AMD1 NUP58 IQSEC2 PTPN12 GALT TEX261 NATD1 CHMP2B RAMP3 PTPRC SLC38A1 USP3 USP20 OCEL1 KDM7A NMUR1 ABHD14B TMEM108 GPR153 OGFOD2 DENND2A SRP72 CCM2L ZBTB12 SCN2B VN1R1 UBE2J1 PRUNE1 RASSF7 TLR1 TEX10 MRC2 FN3K CHST12 GNAI3 NRBP2 PLAA TSPAN9 ENTREP2 HOXA7 RSL1D1 SAFB XCL1 TMEM120B RNMT NCBP2 ABCE1 SALL2 CYB5D2 AKR7A2 SLC4A7 KDM8 APBB3 FAM3A GAS2L3 MVB12B ABHD17A PKD1 GPR25 KCNH6 CYP4F22 KANK3 DYRK1B UBE2D3 ATG16L2 TARS1 TBCD LDLRAP1 LAMC3 DNAJA1 RNF6 MMP17 PLEKHG5 MTMR6 ZNF622 PROM2 RCOR2 B4GAT1 HSPA12B TSPYL4 TAF4 CRTC1 PPP1R1B SOX18 MAPK6 MZF1 IDH3A NAA50 SUPV3L1 THRA HOXA2 SEC24A TARDBP ADGRL1 HDAC10 TRIOBP PPP2CA ARL6IP5 PCED1A GALNT3 EVL ARL8B CDV3 RIOK3 EIF4G2 ABCC10 PGAM2 MIMS1 DPP7 MGAT5B NOVA2 ARHGEF1 LEMD3 STARD3 CCDC18 SLC16A11 ATF7 DNAJC3 MAPRE1 FBXO28 UTP25 FRK SLC36A4 BLCAP PKNOX2 ADCY1 TMEM42 EIF3M KAZALD1 STIM1 ZNF444 NOTUM PRPF40B PPP1R3F PURB COL5A3 TBC1D13 PI15 G3BP1 RASA2 LTBP3 PAOX SGCA CPLANE2 TCP1 LHPP SYNCRIP TRAPPC6A UTP18 COX7A1 NUP54 PLCD3 CCNT1 LMTK1 ENKD1 CPAMD8 PSMD12 ARL13B NAPRT C6orf62 IFFO1 CYGB KIF12 TRIM65 SLC25A42 TFAM MAGEE1 TMEM175 HDAC11 MYNN EIF2AK3 CES2 CCDC97 ARL4A NSMAF UAP1L1 SH2B1 PALD1 JOSD2 SHF LMF1 USP37 LYNX1 TMEM150A ARAP2 FRS3 ARID5B BAG5 RRAS PTOV1 IHH SCRN2 TSR1 GOLT1B SF3A3 PSMD6 RETREG1 NOP58 RABGEF1 ZC3H12C NCKIPSD ICE1 RGP1 TIGAR RXRG EAF1 AZIN1 VAMP2 ZNF551 CALHM2 SLITRK2 OTULIN CASP8 LRRC4B GNL2 ABHD15 HIGD1B ADGRA2 PTPN21 C1QTNF2 MGAT3 CARD10 TBC1D30 TFRC RPL5 AGFG1 NUCLEOLIN MYO15B MAGT1 FKBP14 CDIP1 MTRF1L ATP6V1D POLR1F CHD7 CSAD EPOR CLDN11 ZNF341 GDPD3 NGDN DDX10 SCMH1 MPG CFAP69 YPEL3 DTX3 PNPLA8 IGSF8 USP35 PHLDB2 RAMP2 HSPA14 SLC22A17 CDAN1 MSRB2 RAP1B MXD4 VAT1 CDK12 OXSR1 PLA2G5 FGD3 ZBTB46 TMEM178A MFAP1 GRTP1 ACTR3 PDK2 TMEM204 RGS12 GRK5 CYBB POLM SRPK1 NPM1 THSD1 ABCA2 SLC5A2 HSPA5 MAP3K5 IQCB1 HEXD U2AF1L4 NKD1 LBH PSMC6 ARAP3 ITLN2 GDPD5 IPO7 CCT3 EDA POMGNT2 SLC51B RBBP8 TOM1L2 KANK2 DNTTIP2 CBX7 PLLP YES1 CDK18 RNF166 HAVCR2 TGFB1I1 IRF2BPL TPCN1 NINJ2 APOBEC3C TP53BP2 WTAP ZBTB43 PTX4 FGF7 MDGA1 SYNPO ZNF425 DDX3X CPD MCTP2 WNT1 OGFOD1 GSPT1 FAS MCMBP KLHL30 CCDC6 VASH1 TAF1D PPP1R14A LRRFIP2 RBCK1 HMX1 ENTREP1 ZEB2 HEMK1 PARP3 CLN3 METTL25B PLOD2 CCDC61 SUFU RP2 ATP2A2 GID4 ABTB1 CBFA2T3 CIDEB PPP2R3C MORF4L2 HMGCR ZNF35 MMEL1 GCLC RTN4RL1 SMU1 MKNK2 RAB1B LARP4 RNF38 XRN2 LIG4 SLC35E2B PPP1R3D DDX20 PSMD7 MTCL2 VANGL2 DELE1 ASPSCR1 TMEM80 HSP90AA1 CCDC102A TRIL TNS3 HIVEP1 KPNA4 ATOH8 PGGHG HIF1A VAMP5 CCDC85A TBX3 ZC3H15 LRRC8B WDR3 MTHFD2 RAP1GAP2 CCDC92 RPF1 HOXA4 HSPA4L KAT2A SRSF8 BIRC3 EGFL7 NASP G3BP2 ENDOV BLOC1S6 CTDSP2 B4GALT4 MAVS UIMC1 FAT1 MIS12 PPP2R2A PTGER1 TMEM218 BACH1 RIOX2 SMIM19 E2F6 PSTPIP2 CPLX1 MATCAP1 AKR7A3 TEPSIN GNG11 HSPA9 TAF7 SEMA6C RAB5A SMARCC1 EIF1AX CAP1 KLC4 DNAJC2 ANXA2R NOXA1 TMEM143 SPSB3 NEUROG2 ZNF503 UAP1 RAB27A FCGRT ANAPC2 TJP2 SYAP1 JADE3 NPL ADIRF ZNF195 CTF1 TMC8 C19orf25 EIF2S1 OSMR DHX32
